Paper: PMC10349772
Gene lists read by software from the paper's tables and supplementary files (Rummagene). Names were converted to human gene symbols, whatever the organism studied; row order is not kept.

Column: 432_2022_Article_4440.pdf-1-PD-L1
Genes (5): ADORA2A CD160 CTLA4 PDCD1LG2 TIGIT

Column: 432_2022_Article_4440.pdf-24-PD-1
Genes (6): ADORA2A CD160 CD274 CTLA4 PDCD1LG2 TIGIT
